Source: Rummagene, which extracts columns of genes from supplementary tables. Genes are given as human symbols even where the study used another organism, and not in the table's order.

Genes (141): NTN5 HLA-DQA2 PARK7 CARD9 RAD50 RIT1 C2 CTSH TMBIM1 UBE2L3 TNFRSF14 IKZF4 IKZF3 NFATC2IP TSFM RNASET2 SBK1 IL6ST EIF3C HLA-F ZGLP1 NPIPB8 HLA-DRB5 SULT1A1 AHI1 BAG6 TAGAP TNFRSF1A PIM3 IL33R ANKRD55 DDAH2 THOC5 PUS10 FIGNL1 MMEL1 SLC26A6 HLA-C ATG16L1 FLOT1 GNAI2 HLA-DMA BRD10 KIF21B FCGR3A RGS14 HLA-DQA1 BCL10 RNF123 PKIA UBA7 RAB5B BTN3A3 TNFSF15 PMPCA ELMO1 CLN3 FCGR2C HLA-G YY1AP1 IL7R TTC34 SP140 EIF3CL GPBAR1 C6orf136 ERBB3 IRF1 P4HA2 POLR1H HLA-DRB1 PLCL2 CEP43 ERAP2 DCLRE1B APOBR LACC1 LY6G6C AGPAT1 SCAMP3 SULT1A2 APEH ARIH2 CAST NADSYN1 BACH2 SGF29 ZC2HC1A PRRC2A CLEC2D TUFM SLC2A4RG PHF19 APOM BTN3A1 AGAP2 BTN2A1 PADI4 AP4B1 GSDMB SH2B1 DRC5 PTGER4 CCR6 ORMDL3 HLA-DRA PRXL2B SLC22A4 HFE MICB ATXN2L ETS2 HLA-DQB1 USP4 C6orf47 UBASH3A CYP21A2 EEF1AKMT3 FDPS ICOSLG MSTO1 IL27 AVIL IL18RAP LNPEP MST1 SUOX JAZF1 NELFE ZKSCAN3 IRF5 ARFRP1 REL RPS6KA2 DGKD TAPBP LIF CLIC1 RGS1 SLC22A5 ZKSCAN4
Column: mmc5.xlsx-TS5-Unnamed_13
Caption: cutoff (PP3 ≥ 0.99), corresponding to 345 unique disease loci (Figures 7B and 7C; **Table S5**)  Table S5. Summary of Colocalization Results in the Genetic Association of Autoimmune Diseases and Molecular Traits, Related to Figure 7List of lead QTLs (gene, PSI, DNA methylation and histone modifications) loci that colocalize a variant associated with selected autoimmune diseases [multiple sclerosis (MS), Celiac disease (CEL), rheumatoid arthritis (RA), Crohn’s disease (CD), inflammatory bowel disease (IBD), ulcerative colitis (UC), Type 1 diabetes (T1D)] and Type 2 diabetes (T2D)]. Column labels PP1 - PP4 are the posterior probability that a given locus contains a causal variant that follows a model of single association [PP1, PP2], a model of shared association of two traits [PP3] or a model with two causal variants of independent associations [PP4]. Likewise, logBF_i and pi_i are the log Bayes factor and prior probability respectively for the different models i=1,2,3,4

Genes (271): DAG1 TTC34 RPH3A GPX5 FLOT1 ATXN2 PGBD1 POU5F1 ITPR3 BCAR1 CCR3 TNXB ZKSCAN4 OR5V1 CARD9 ERBB3 GNA12 EVI5 ZGPAT INSL6 HSPA1L IP6K1 SULT1A1 RGS14 BCL2L15 CTDSP2 ZKSCAN3 RGL2 PPT2 PSMB9 ZNF365 DHCR7 ATG16L1 TRIM15 LST1 BRD2 HLA-C MAGI3 OR10C1 BTN2A2 MUC21 ASH1L RNF123 BTNL2 CAMTA1 HLA-DMB USP4 AFF3 INS-IGF2 COL11A2 THADA CTRB2 OR2B2 COG6 C6orf15 HLA-DQB3 NADSYN1 REL DHX16 PUS10 LPP ATP2A1 HELZ2 PFKFB3 SLC22A4 H3C10 RAB5B ZC2HC1A MDC1 GPX1 SNAPC4 TSBP1 TNFRSF1A ATXN2L CLK2 SLC26A6 HLA-A APOBR OR2J2 IKZF3 KCNH7 CTSH EOMES PLCL2 IRF1 WHR1 GPSM3 ZPBP2 HLA-DQA2 CEP43 DRC5 RBM6 STAT4 NCKIPSD ZMAT5 UBASH3A SKIC2 ABCF1 PHLDB1 SYNGAP1 TNFSF15 MUC22 CCHCR1 SEMA3F BTN3A2 ZSCAN12 DDX6 CCR6 PRXL2B NOD2 CABP7 C1orf52 ERAP2 PTPN22 ARHGAP31 UBE2L3 TRIM31 SAPCD1 DDR1 PIK3R2 IL3 HORMAD2 IL18R1 SYNGR1 TRIM27 FCGR2A PDE4C H2AC6 CDK4 OR2W1 CELSR3 ANKRD55 PMPCA IKZF4 HLA-DQA1 SLC35B2 BSN ZNF184 CCNY UBA7 IL17REL LNPEP SMIM3 REV3L HCN3 RPP14 ARIH2 PRKAR2A SLC17A3 IP6K3 SPRED2 CREM CACNA1S EEF1AKMT3 CCL2 CAVIN1 CSF2 IL10 AGPAT1 VARS2 MMEL1 MSTO1 LIME1 TAPBP IL7 CYP21A2 PHF19 SLC9A4 SP140 C2 ZSCAN31 ARFRP1 DDX39B LTB SMAD3 SAG NOTCH4 SLC44A4 TSPAN31 ETS1 HLA-DRA IKZF1 JAK2 TNPO3 MICB VAMP3 RUSC1 PSORS1C1 MAML2 BTN3A1 CLEC16A BACH2 CAMKV SCAND3 DDAH2 PRRC2A SBK1 MICA MTMR3 RASGRP1 TRAIP NPIPB8 ENTREP3 P4HA2 TAP2 BTN2A1 KIF21B PADI4 TUBB IL19 TRIM26 APEH PSMB8 TH TYK2 TRIM40 NRM ERRFI1 ORMDL3 VARS1 GSDMB RTEL1 GSDMA CYP27B1 SLC22A5 RNASET2 IRGM PIM3 IL27 GLIS3 CLN3 STMN3 HLA-DOA IRF5 CD40 AIF1 RPL6 PDE4A SLC16A10 GALC IL18RAP FUT2 INPP5E ZSCAN23 DNLZ RNF39 AGAP2 MAMSTR TNFRSF14 DLD PTPN2 PER3 BTN1A1 JAZF1 MAST3 ARPC2 SGF29 AP4B1 RHOA ATAT1 NEU1 GMEB2 CARMIL1 ACAD10 HLA-DQB2 SLC44A2 SH2B1 FDPS CUL2 CTRB1 PNKD
Column: mmc5.xlsx-TS5-Unnamed_16

Paper: PMC5119954
